Paper: PMC4668220
Gene lists read by software from the paper's tables and supplementary files (Rummagene). Names were converted to human gene symbols, whatever the organism studied; row order is not kept.

Column: v1.xml-Table_2-Gene
Genes (8): CDKN2A, CTNNB1, HRAS, KRAS, PIK3CA, PTEN, STK11, TP53
